Paper: PMC9361353
Source: Rummagene, which extracts columns of genes from supplementary tables. Genes are given as human symbols even where the study used another organism, and not in the table's order.

Column: pr2c00251_si_002.xlsx-Table_S2-Unnamed_6; pr2c00251_si_002.xlsx-Table_S2-Unnamed_64
Caption: pr2c00251_si_002.xlsx
Genes (390): A1BG, A2M, ABI3BP, ABRACL, ACE, ACTN1, ADAMTS13, ADGRF5, ADGRG6, ADGRL4, ADIPOQ, AFM, AGT, AHSG, ALB, ALCAM, ALDOB, AMBP, ANG, ANGPTL3, ANPEP, ANTXR2, AOC3, APCS, APMAP, APOA1, APOA2, APOA4, APOA5, APOB, APOC1, APOC2, APOC3, APOC4, APOD, APOE, APOF, APOH, APOL1, APOM, ARHGDIB, ATAD2, ATRN, AZGP1, BCHE, BIN2, BPIFB1, BTD, C1QA, C1QB, C1QC, C1R, C1RL, C1S, C1orf56, C2, C3, C4A, C4B, C4BPA, C5, C6, C7, C8A, C8B, C8G, C9, CA1, CA2, CACNA2D1, CADM1, CALML5, CAP1, CASP14, CAT, CCDC126, CD109, CD14, CD226, CD34, CD44, CD58, CD93, CD99, CDH1, CDH13, CDH5, CELSR1, CETP, CFB, CFD, CFH, CFHR3, CFI, CFL1, CFP, CHL1, CLEC3B, CLU, CNDP1, CNTN1, COL18A1, COL6A3, COLEC11, COMP, CP, CPB2, CPN1, CPN2, CRP, CRTAC1, CSF1R, CST3, CTNNB1, CTSB, CYP46A1, DAG1, DBH, DCD, DKK3, DPEP2, DPP4, DSC1, DSG1, DSG2, DSP, ECM1, EFEMP1, ENG, ENPP2, ERCC5, F10, F11, F12, F13A1, F13B, F2, F5, F7, F9, FAM184A, FAM234A, FAT2, FBLN1, FCGBP, FCGR3A, FCGR3B, FCN2, FCN3, FER1L6, FERMT3, FETUB, FGA, FGB, FGG, FLG2, FLNA, FLT4, FN1, FOLR3, GAPDH, GC, GGCT, GGH, GLIPR2, GOLM1, GP1BA, GP5, GP6, GPLD1, GPNMB, GPR142, GPX3, GSN, GSTP1, GULP1, GYPA, HABP2, HBA1, HBB, HBD, HEG1, HGFAC, HIPK2, HLA-C, HP, HPR, HPX, HRG, HRNR, HSPA5, HYDIN, HYOU1, ICA1L, ICAM1, ICAM2, ICOSLG, IGF2R, IGFALS, IGFBP3, IGFBP7, IGLL1, IHH, IL1RAP, ISLR, ITGB1, ITGB3, ITIH1, ITIH2, ITIH3, ITIH4, ITLN1, ITLN2, JCHAIN, JUP, KIT, KLKB1, KNG1, KRT1, KRT10, KRT13, KRT14, KRT16, KRT2, KRT4, KRT5, KRT6B, KRT77, KRT78, KRT80, KRT9, KRTDAP, LACC1, LAMP2, LBP, LCAT, LCN2, LCP1, LGALS3BP, LILRA2, LILRA3, LOC102724971, LPA, LRG1, LRP1, LTF, LUM, LYZ, MADCAM1, MAN1A1, MAPRE1, MAPRE2, MASP1, MASP2, MBL2, MCAM, MEGF8, MINPP1, MMP9, MMRN1, MPO, MSLN, MTPN, MUC19, NAGPA, NCAM1, NECTIN1, NEO1, NID1, NLRP12, NOTCH3, NRP1, OAF, OLFM1, OR5AK2, ORM1, ORM2, OSCAR, PARVB, PCOLCE, PCSK9, PCYOX1, PDGFRB, PDLIM1, PEPD, PFN1, PGK1, PGLYRP2, PI16, PIGR, PIP, PLA2G7, PLEK, PLG, PLTP, PLXDC2, PON1, PON3, POSTN, PPARD, PPBP, PPIA, PPIB, PRDX2, PREX1, PRG2, PRG4, PROC, PROCR, PROS1, PROZ, PRTN3, PTGDS, PTPN11, PTPRF, PTPRG, PTPRJ, PVR, PZP, QSOX1, RAB27B, RALY, RBP4, RNASE2, RNASE4, ROBO4, RPS15, S100A7, S100A8, S100A9, SAA1, SAA2, SAA4, SBSN, SCGB3A1, SELENOP, SELL, SELP, SERPINA1, SERPINA10, SERPINA11, SERPINA3, SERPINA4, SERPINA5, SERPINA6, SERPINA7, SERPINC1, SERPIND1, SERPINF1, SERPINF2, SERPING1, SH3BGRL3, SHBG, SLK, SOD3, SPARCL1, SRGN, TAGLN2, TCN1, TF, TFRC, TGFB1, TGFBI, THBS1, THBS4, TIMP1, TLN1, TMF1, TMSB4X, TNC, TPI1, TPM4, TPP1, TREML1, TSPYL2, TTN, TTR, VASN, VASP, VCAM1, VCL, VIP, VNN1, VSIR, VTN, VWF, YWHAZ, ZNF703, ZNF786, ZYX
